Paper: PMC9213887 (part 3 of 4)
Source: Rummagene, which extracts columns of genes from supplementary tables. Genes are given as human symbols even where the study used another organism, and not in the table's order.

Column: Table2.XLSX-DESEq2_output_XG7-ensembl_gene_id
Caption: Click here for additional data file
Genes (2313): AARS2, AASDH, AASS, ABCA12, ABCA2, ABCA5, ABCA7, ABCB10, ABCB6, ABCD1, ABHD11, ABHD15, ABHD5, ABI1, ABRAXAS1, ACACB, ACAD10, ACAD9, ACADS, ACADSB, ACADVL, ACAP1, ACBD3, ACBD4, ACCS, ACOX3, ACP2, ACSM3, ACSS1, ACSS2, ACTA2, ACTB, ACTL8, ACTMAP, ACTR1B, ACTR2, ACY1, ACYP1, ADAM11, ADAM23, ADAM9, ADAMTS16, ADAMTSL4, ADCK5, ADD2, ADGRA2, ADGRB2, ADGRB3, ADM, ADM2, ADNP, ADSS1, AGA, AHCYL1, AIM2, AK7, AKAP8L, AKAP9, AKIRIN2, AKNA, AKR1A1, AKT3, ALDH16A1, ALDH1L2, ALDH6A1, ALDOC, ALG13, ALG3, ALG5, ALKBH8, ALOXE3, AMACR, AMDHD1, AMDHD2, AMH, AMMECR1, AMPD1, ANAPC16, ANAPC7, ANK2, ANKFN1, ANKIB1, ANKLE1, ANKMY2, ANKRD11, ANKRD13C, ANKRD18B, ANKRD28, ANKRD33B, ANKRD37, ANKRD46, ANKRD49, AOC2, AOC3, AP4M1, AP5B1, AP5S1, AP5Z1, APBA3, APBB2, APEX2, APLF, APOBEC3H, APOLD1, ARAP1, ARC, ARFGAP3, ARFIP2, ARFRP1, ARG2, ARHGAP26, ARHGAP29, ARHGAP4, ARHGDIB, ARHGEF17, ARHGEF3, ARHGEF39, ARHGEF40, ARID4B, ARID5B, ARL17A, ARL3, ARL5C, ARMH4, ARPC1A, ARSA, ARSG, ASAP3, ASB13, ASB14, ASB2, ASCC3, ASIC1, ASL, ASPM, ASS1, ATAD3C, ATF4, ATF6B, ATG2A, ATG9B, ATIC, ATM, ATP11B, ATP1A2, ATP2A3, ATP5F1A, ATP5IF1, ATP5ME, ATP6V0A1, ATP6V0A2, ATP6V0D1, ATP6V1E2, ATP8A1, ATP8B2, ATXN7L1, AURKB, AVEN, AVIL, AXIN2, AXL, B3GAT3, B3GNT4, B4GALNT1, B4GALNT4, B9D1, BAHD1, BAX, BBOF1, BBS1, BCAN, BCAP29, BCAS2, BCDIN3D, BCKDK, BCL2L13, BCLAF1, BDH1, BDNF, BGN, BHLHE40, BIN1, BIRC3, BIRC7, BIVM-ERCC5, BLK, BLNK, BLOC1S2, BMF, BMP6, BMPR2, BMS1, BOLA1, BOP1, BORCS5, BRD4, BRIP1, BRIX1, BRMS1, BRMS1L, BRPF1, BRPF3, BST2, BTBD18, BTBD19, BTBD8, BTD, BTG1, BTG2, BTN3A3, BYSL, C14orf119, C14orf132, C14orf93, C15orf40, C16orf86, C17orf58, C18orf54, C1QTNF6, C1RL, C1orf216, C1orf52, C21orf91, C2orf68, C3orf18, C5orf15, C6orf89, C8orf76, C9orf72, CA7, CA9, CACUL1, CAD, CADM1, CADPS2, CALCOCO1, CALML3, CAMK2G, CAMSAP3, CAND2, CAPN12, CARF, CARMIL2, CASKIN2, CASP1, CAT, CAV2, CBLL1, CBX1, CBX7, CCAR2, CCDC124, CCDC14, CCDC191, CCDC25, CCDC71, CCDC74B, CCDC80, CCDC86, CCDC9, CCM2L, CCNG2, CCPG1, CCR7, CCS, CCT6A, CD226, CD4, CD47, CD48, CD70, CD74, CD99L2, CDAN1, CDC14B, CDC25B, CDC42BPA, CDC5L, CDCA5, CDH3, CDIP1, CDK10, CDK13, CDK18, CDK5R1, CDK5RAP1, CDK5RAP2, CDK5RAP3, CDK9, CDKAL1, CDKN1C, CDKN2D, CDNF, CDPF1, CEACAM1, CEBPZ, CENPH, CENPI, CENPM, CENPT, CENPW, CEP104, CEP170B, CEP68, CEP72, CEP78, CEP85L, CERCAM, CES3, CFAP157, CFAP263, CFAP418, CFAP57, CFTR, CGGBP1, CGN, CGRRF1, CHAC1, CHAC2, CHCHD6, CHD1L, CHDH, CHKA, CHMP6, CHRNB2, CHST11, CHTF18, CIITA, CINP, CIRBP, CISD2, CKS2, CLCN2, CLDN12, CLDN15, CLIC5, CLIP2, CLMB, CLMN, CLN8, CLOCK, CLP1, CLPB, CLTCL1, CLTRN, CLU, CLUH, CLYBL, CMTR1, CNDP2, CNOT8, COA5, COA7, COG6, COIL, COL21A1, COL4A3, COL4A4, COL6A1, COL6A2, COMMD10, COMMD3, COMMD7, COMMD9, COPS3, COPS4, COPS8, COPS9, COQ4, COQ6, COQ8B, CORO2A, COX10, COX16, COX20, COXFA4L2, CPAP, CPEB3, CPEB4, CPED1, CPLANE2, CPM, CPSF1, CPT1A, CPT2, CRAT, CREB3L4, CREB5, CREBBP, CREBZF, CREG1, CRELD1, CRK, CRLF1, CRLF2, CROT, CRYBG1, CRYL1, CSE1L, CSGALNACT1, CSPG5, CSRP3, CSTF2, CT45A5, CTC1, CTH, CTIF, CTLA4, CTNNBIP1, CTNND1, CTSS, CUL2, CUL7, CUL9, CXCR3, CXCR4, CYB561A3, CYB561D1, CYB5D2, CYB5R1, CYB5R5, CYBC1, CYCS, CYFIP2, CYLC1, CYP26A1, CYP2E1, CYP2R1, CYP4F2, CYP4F3, CYP4V2, CYREN, CYSRT1, CYTIP, D2HGDH, DALRD3, DAPK2, DAXX, DBNL, DBR1, DCAF16, DCAF4L1, DCPH1, DDIT3, DDIT4, DDR1, DDX20, DDX21, DDX3X, DDX46, DDX5, DDX54, DDX59, DELE1, DENND2B, DENND4B, DEPDC5, DEPTOR, DESI1, DFFA, DGAT1, DGKG, DHDH, DHFR2, DHPS, DHRS1, DHRS4, DHRS4L2, DHTKD1, DHX16, DHX34, DHX38, DISP2, DLGAP1, DLK2, DMAC2L, DMBX1, DMC1, DMXL1, DNAH2, DNAI4, DNAJA1, DNAJA2, DNAJB12, DNAJB5, DNAJC2, DNAJC25, DNAJC30, DNAJC7, DNALI1, DNASE1L1, DNASE2, DNMBP, DNTTIP2, DOCK1, DOCK5, DOCK6, DOK1, DOK3, DPAGT1, DPP7, DPY19L3, DPY30, DRAM1, DRC9, DRG1, DSTYK, DTD2, DTX3L, DUS1L, DUSP12, DUSP18, DUSP22, DUSP3, DVL1, DYNC1LI2, DYNC2H1, DYNLL1, DYNLRB1, DYNLT2, DYNLT3, DZIP3, E4F1, EAF1, ECT2, EDA2R, EDEM1, EDEM2, EDEM3, EDN2, EEF1E1, EEF2K, EFNA3, EFNA4, EGR1, EHD1, EI24, EIF2AK2, EIF3H, EIF4B, EIF4E2, EIF4E3, EIF4ENIF1, ELF1, ELF3, ELFN1, ELL2, ELL3, ELOC, ELOF1, ELOVL1, EMC7, EMC8, EMD, EMID1, EML1, EML2, EML3, EN2, ENC1, ENDOD1, ENHO, ENO2, ENO3, ENOSF1, ENOX2, ENSA, EPB41L3, EPB41L5, EPG5, EPHA10, EPHA2, EPHA4, EPHA6, EPHB1, EPHX2, EPM2A, EPN2, EPOR, EPPK1, ERCC2, ERCC6L2, ERGIC2, ERI1, ERICH2, ERMAP, ERMN, ERN1, ERO1B, ERVV-2, ESRP1, ESS2, ETFA, ETFRF1, ETHE1, ETV3, ETV4, EVI2B, EXO5, EXOC3L1, EXOG, EXOSC10, EXOSC9, EXT1, F2RL3, FAAP100, FADS1, FAH, FAHD2A, FAM111A, FAM114A2, FAM120AOS, FAM120B, FAM13A, FAM149A, FAM167A, FAM168B, FAM234A, FAM32A, FAM76B, FAM81A, FAM86B1, FAM91A1, FANCA, FANCI, FARP1, FASN, FASTKD3, FAT1, FBF1, FBH1, FBLN1, FBXL2, FBXL4, FBXL6, FBXO17, FBXO24, FBXO27, FBXO3, FBXO34, FBXO38, FBXO44, FBXO48, FBXO9, FBXW5, FBXW8, FCHSD1, FCMR, FCSK, FDFT1, FDPS, FECH, FERMT3, FES, FEZ2, FGD4, FGFR1, FGFR2, FGFR4, FGFRL1, FHL2, FIBP, FIG4, FIGNL1, FILIP1, FITM2, FKBP5, FLII, FLOT1, FLRT1, FLT4, FLVCR1, FMC1, FMNL3, FMR1, FNBP1, FNDC10, FNDC3A, FNDC3B, FNTB, FOS, FOXD4, FOXN4, FOXP3, FOXRED1, FPGS, FRAT1, FREM2, FRG2C, FRRS1, FRS2, FUBP1, FUOM, FUS, FXYD2, FZD2, FZD4, G6PC3, G6PD, GAA, GAB2, GABPB2, GABRA3, GABRG1, GADD45GIP1, GALK1, GALNT10, GALNT11, GALNT12, GALNT6, GARIN1A, GARNL3, GAS2, GASK1B, GATD3, GBA1, GBA2, GBGT1, GCAT, GCDH, GCK, GCN1, GDF11, GDF15, GEN1, GFM2, GFPT1, GFUS, GGCX, GHDC, GHR, GINS4, GJB5, GK, GLB1L, GLI4, GLIPR2, GLIS1, GLOD4, GLUD1, GLUD2, GLUL, GMFB, GMIP, GMPPA, GNAZ, GNB5, GNL2, GNPDA2, GOLGA4, GOPC, GOSR2, GOT1, GPAA1, GPATCH1, GPATCH2L, GPATCH3, GPBP1L1, GPC1, GPLD1, GPR108, GPR132, GPR137, GPR146, GPR15, GPR157, GPR161, GPR183, GPR19, GPR35, GPR63, GPRC5B, GPRC5D, GPX4, GRAMD1B, GRB10, GRHL3, GRIN2D, GRK2, GRK3, GSDMD, GSN, GSTA4, GSTCD, GSTM4, GSTZ1, GTF3C4, GTF3C6, GTPBP4, GUSB, GXYLT2, GYS1, GZMA, GZMB, H1-10, H1-4, H2BC12, H2BC21, H2BC4, H6PD, HACD2, HACD4, HADHA, HADHB, HAPLN3, HAUS4, HAUS5, HDAC11, HDAC2, HDAC6, HDDC3, HDHD2, HEBP1, HEMK1, HERC2, HERC4, HERC5, HES1, HES2, HES6, HEXA, HGH1, HIBADH, HID1, HIF1AN, HILPDA, HIPK2, HIVEP3, HLA-A, HLA-DMB, HLA-DPA1, HLA-DPB1, HLA-DQB1, HLA-DRA, HLA-DRB1, HLA-DRB5, HLA-E, HLCS, HMBS, HMGB1, HMGB3, HMGCL, HMGXB3, HOOK2, HOOK3, HOXC13, HP1BP3, HPCAL4, HPS3, HPS5, HRK, HS1BP3, HS3ST3A1, HS3ST3B1, HSBP1L1, HSCB, HSD11B2, HSD17B8, HSD3B7, HSPA12A, HSPA4L, HSPA8, HSPB1, HTT, ICA1, IDH1, IDS, IFI35, IFNG, IFRD1, IFT140, IFT172, IFT56, IFT80, IGF2BP2, IGF2BP3, IGFBP3, IGFBP4, IGFL2, IK, IKBKB, IKBKE, IL12RB2, IL17RB, IL18BP, IL1RAP, IL21R, IL2RB, IL32, IL4R, IMPA2, INAFM1, INHBC, INHBE, INO80B, INO80E, INSIG1, INSIG2, INTS1, IP6K1, IPO9, IQGAP3, IQSEC3, IRAK1, IRAK4, IRF6, ISCU, ISYNA1, ITGA2, ITGA3, ITGA7, ITGAL, ITGB5, ITGB7, ITM2C, ITPKA, ITPKC, ITPR1, ITPR3, IVD, IVNS1ABP, JAG1, JAK2, JAZF1, JCAD, JMJD4, JMJD6, JOSD2, KANK3, KATNB1, KATNIP, KAZALD1, KBTBD6, KCNAB2, KCNJ14, KCNK1, KCNK6, KCNK7, KCNN3, KCNN4, KCNS1, KCNS3, KCTD12, KCTD17, KDELR3, KDM4C, KDM4E, KDM6B, KDM7A, KDSR, KIAA0319L, KIAA0513, KIAA0930, KIAA1671, KIAA1958, KICS2, KIF19, KIF21B, KIF24, KIF26B, KIF3C, KIF5C, KIFC2, KISS1R, KITLG, KIZ, KLF11, KLF15, KLF7, KLHDC10, KLHL11, KLHL22, KLHL25, KLHL29, KLHL32, KNTC1, KPNA1, KRABD3, KREMEN2, KRIT1, KRT17, KRT81, KRT86, KTI12, KYAT1, L3HYPDH, LAMTOR3, LAPTM4A, LAPTM5, LARGE2, LARP1, LARS1, LATS1, LCA5L, LCE1B, LCE1C, LCE1E, LCE1F, LDLR, LEPR, LETMD1, LHPP, LIAT1, LIF, LIG1, LIMD1, LINS1, LLGL1, LLPH, LMBRD2, LMF2, LNPK, LONP2, LONRF1, LPIN2, LRG1, LRIG1, LRIG2, LRP1, LRP4, LRRC20, LRRC23, LRRC28, LRRC3, LRRC41, LRRC45, LRRC51, LRRC75B, LRRCC1, LRRFIP1, LRRK1, LRSAM1, LSM3, LTAP1, LUC7L2, LUC7L3, LURAP1L, LY6G5B, LY96, LYAR, LYPD3, LYRM7, LYSMD4, MAD2L1BP, MAF, MAGEA12, MAGEA3, MAGEA6, MAGEB3, MAML3, MAN1B1, MAN2B1, MAN2B2, MAN2C1, MANBA, MANEA, MAP1B, MAP2K5, MAP3K12, MAP4K1, MAPDA, MAPK11, MAPK12, MAPKAPK3, MAPRE1, MAPT, MARCHF5, MATR3, MAVS, MBD3, MBLAC2, MCCC1, MCEE, MCM3AP, MCM8, MCUB, MCUR1, MDM2, ME2, MED12, MED12L, MED17, MED19, MED26, MED29, MED6, MEGF8, MELK, MELTF, MEMO1, MEN1, METTL23, METTL25B, METTL27, METTL2A, METTL3, METTL8, METTL9, MEX3A, MFAP1, MFSD6, MGST2, MICAL1, MIMS2, MINK1, MIPEP, MISP, MKS1, MKX, MLYCD, MMAB, MMADHC, MMP17, MMS19, MOCS1, MOK, MORC4, MORF4L2, MORN1, MOSPD2, MPHOSPH10, MPI, MPP2, MPP7, MPST, MR1, MREG, MRFAP1, MRPL2, MRPL27, MRPL32, MRPL35, MRPL47, MRPL48, MRPL49, MRPS11, MRPS16, MRPS18A, MRPS23, MRPS25, MRTO4, MSH5, MSRB1, MSX2, MT2A, MTA1, MTERF2, MTG1, MTHFR, MTM1, MTMR11, MTMR7, MTPN, MTR, MTRES1, MTRFR, MTSS1, MTURN, MUC13, MUC21, MUTYH, MVB12B, MVD, MX1, MXRA8, MYADM, MYCN, MYEOV, MYLK, MYLK3, MYO18A, MYO18B, MYO5A, MZB1, NAA15, NAA80, NAAA, NAB2, NACC2, NAF1, NAGA, NAGLU, NALF2, NAPB, NAPRT, NAV3, NBEAL2, NCKAP1, NCKAP5L, NCKIPSD, NCR3LG1, NDC80, NDN, NDOR1, NDRG1, NDUFAB1, NDUFAF2, NDUFAF5, NDUFAF6, NDUFAF7, NDUFV1, NDUFV2, NDUFV3, NECAB3, NECTIN3, NECTIN4, NEIL3, NEK11, NEK8, NELL2, NEMP2, NES, NEU1, NEU3, NEUROD4, NFE2L3, NFKB2, NFKBIB, NFU1, NGDN, NGLY1, NHSL1, NIPSNAP1, NIT1, NKX2-5, NLRC4, NLRC5, NLRP1, NLRP6, NMD3, NME3, NMNAT1, NMUR1, NOL10, NOL11, NOL7, NOM1, NONO, NOP16, NOP58, NOTCH1, NOTUM, NPC1, NPIPB4, NPIPB6, NPLOC4, NPM3, NPTX1, NR6A1, NRAS, NRBP2, NRCAM, NRDC, NREP, NRG3, NRIP1, NRN1, NRSN2, NSA2, NSRP1, NSUN4, NSUN5, NSUN6, NT5C1A, NT5M, NUCB1, NUDT11, NUDT2, NUDT7, NUDT8, NUGGC, NUP50, NUPR1, NXPH4, OARD1, OASL, OBSCN, OCIAD1, OGA, OGG1, OLA1, OLFM2, OMA1, OPLAH, OPN3, ORAI2, ORAI3, ORC2, ORC5, ORMDL2, OSBPL1A, OSBPL6, OSGIN1, OSTM1, OXLD1, OXSM, P2RX1, P2RX4, P2RY11, P2RY6, P3H1, P3H4, P4HB, PABPN1, PACS1, PACS2, PACSIN1, PAF1, PAFAH1B1, PAK4, PALD1, PALS2, PAM16, PAN2, PANK4, PAPPA, PAPSS1, PAQR8, PARD6B, PARP10, PARP2, PARP9, PARPBP, PASK, PATL1, PAXX, PBX2, PCBP3, PCDH8, PCDHA6, PCED1A, PCGF3, PCK2, PCMTD1, PCOLCE2, PCSK5, PDCD11, PDCL3, PDE5A, PDGFB, PDGFC, PDK1, PDK3, PDLIM3, PDZD7, PEDS1-UBE2V1, PELI3, PERM1, PERP, PEX1, PEX10, PEX19, PEX26, PFAS, PFDN1, PFDN2, PFKFB3, PFKFB4, PFKL, PFKM, PGAP2, PGAP6, PGBD5, PGF, PGPEP1, PHF1, PHF19, PHF21A, PHF7, PHKA2, PHLDA1, PHLDA3, PHOSPHO1, PHPT1, PI4KA, PIEZO1, PIGN, PIGP, PIGQ, PIGV, PIK3C2B, PIK3CA, PIK3CD, PIK3IP1, PIN4, PIP4K2C, PIR, PITPNM1, PITRM1, PKD1, PKD2, PKN3, PKP3, PKP4, PLA2G6, PLAAT2, PLAC8, PLAGL1, PLAGL2, PLBD2, PLCD1, PLCD4, PLCG1, PLCG2, PLCL2, PLCXD1, PLD2, PLD3, PLD6, PLEKHA1, PLEKHA3, PLEKHF1, PLEKHG4, PLEKHN1, PLEKHO2, PLGRKT, PLIN4, PLK2, PLK4, PLOD1, PLOD3, PLP2, PLPP5, PLXNA3, PLXND1, PMAIP1, PNKP, PNO1, PNRC2, POGLUT1, POLA1, POLD3, POLD4, POLDIP3, POLL, POLR1F, POLR2C, POLR2E, POLR2K, POLR3E, POP5, PORCN, PPARA, PPARGC1B, PPCDC, PPDPF, PPID, PPIH, PPIL2, PPIP5K1, PPM1D, PPOX, PPP1R11, PPP1R16A, PPP1R3D, PPP3CB, PPP4R3A, PPP6C, PPP6R2, PRAMEF1, PRAMEF12, PRAMEF14, PRAMEF15, PRAMEF2, PRAMEF7, PRAMEF8, PRCC, PREX1, PRF1, PRICKLE3, PRIMPOL, PRKAB2, PRKAG1, PROSER3, PRP4K, PRPF19, PRPF3, PRPF38B, PRPF39, PRPSAP1, PRR13, PRRG4, PSD4, PSKH1, PSMA3, PSMB4, PSMB8, PSMB9, PSMC3, PSMC3IP, PSMC6, PSMD11, PSMD6, PSME3, PSME3IP1, PSPH, PTAFR, PTCD1, PTCD3, PTDSS2, PTEN, PTGER4, PTGR3, PTK2B, PTOV1, PTPDC1, PTPN14, PTPRF, PTPRN2, PTRH2, PUS1, PUS10, PUS7, PUSL1, PXMP4, PXT1, PYCR1, PYCR3, PYGB, PYGL, PYGO2, PYHIN1, PYROXD1, PYURF, QPCTL, QPRT, QRICH1, QSOX1, QTRT1, R3HDM2, R3HDM4, RAB11FIP4, RAB14, RAB23, RAB24, RAB26, RAB31, RABAC1, RABL2A, RABL2B, RAC1, RAD18, RAD51C, RADIL, RALGAPA1, RAMAC, RAMACL, RANBP3, RAP1GDS1, RAP2A, RASAL1, RASAL3, RASGRP3, RASSF3, RBBP9, RBFA, RBM18, RBM39, RBM42, RBM43, RBM4B, RBM7, RCBTB1, RCCD1, RCN3, RCOR3, RDH10, RDH11, RDX, RECK, RECQL5, REEP1, REEP6, RELL2, RELN, RELT, REPS1, RETREG2, RETSAT, REX1BD, RFC2, RFFL, RFK, RFNG, RFPL4A, RFPL4AL1, RFPL4B, RFT1, RFTN2, RFX5, RFXANK, RGPD2, RGS1, RGS3, RGS5, RHNO1, RHOC, RHOQ, RIC8A, RIMKLA, RIMKLB, RIMS3, RIMS4, RINL, RIOK2, RLF, RMI2, RMND5B, RNF11, RNF122, RNF146, RNF148, RNF150, RNF157, RNF169, RNF170, RNF19B, RNF213, RNF215, RNF216, RNF220, RNF32, RNF44, RNF8, RNMT, RNPC3, RNPEPL1, RPAP1, RPF2, RPIA, RPL36, RPL38, RPL41, RPLP1, RPP25L, RPP40, RPS19BP1, RPS27L, RPS6KA2, RPS6KB1, RPS6KB2, RPS6KL1, RPUSD3, RRAD, RRM2B, RRN3, RRP15, RRP36, RRP7A, RSAD1, RSPH1, RSPH3, RSPH9, RTEL1, RTL10, RTL9, RTN4RL2, RTTN, RUSF1, RWDD1, RWDD2A, RYR3, S100PBP, S1PR2, SAC3D1, SAGE1, SARAF, SART3, SAT1, SATB2, SAXO6, SBDS, SCARB1, SCML2, SCRN1, SCRN2, SDHAF4, SDK1, SDK2, SECISBP2, SEH1L, SEL1L, SELENOH, SELENON, SEMA3F, SEMA3G, SEPTIN6, SERPINE1, SERTAD1, SESN1, SETBP1, SETD2, SETD4, SETD9, SF1, SF3A1, SF3A3, SF3B1, SF3B2, SF3B4, SFI1, SFN, SFPQ, SFR1, SFSWAP, SFXN2, SFXN4, SGF29, SGMS1, SH2D2A, SH2D3C, SH3PXD2B, SH3RF1, SH3YL1, SHKBP1, SHMT1, SHMT2, SHPRH, SIGLEC10, SIK1, SIL1, SIPA1L1, SIRPA, SIRT3, SIRT5, SIVA1, SIX2, SKA1, SKI, SKIC2, SLAMF7, SLC11A2, SLC15A2, SLC15A4, SLC16A13, SLC1A4, SLC20A1, SLC22A4, SLC24A1, SLC25A11, SLC25A25, SLC25A33, SLC25A35, SLC25A37, SLC25A39, SLC25A40, SLC25A43, SLC25A45, SLC26A2, SLC27A1, SLC29A2, SLC2A3, SLC2A4, SLC2A5, SLC30A1, SLC30A3, SLC30A6, SLC30A9, SLC34A2, SLC35A3, SLC35F1, SLC37A1, SLC38A10, SLC39A1, SLC41A1, SLC41A2, SLC43A1, SLC43A3, SLC44A1, SLC48A1, SLC4A7, SLC50A1, SLC66A3, SLC67A1, SLC6A6, SLC6A9, SLC71A1, SLC7A11, SLC8B1, SLC9A8, SLC9D1, SLF2, SLFN5, SLITRK6, SMARCD1, SMARCD2, SMC5, SMCHD1, SMG9, SMIM14, SMIM19, SMIM20, SMIM45, SMN1, SMNDC1, SMUG1, SNAPC2, SNCB, SNIP1, SNRNP70, SNRPD3, SNRPG, SNTB1, SNW1, SNX33, SOHLH2, SORCS2, SORD, SOST, SPACA3, SPACDR, SPATA20, SPATA2L, SPATA6, SPATA7, SPCS2, SPDYA, SPECC1L, SPG11, SPIN3, SPIRE1, SPMIP3, SPMIP4, SPMIP9, SPN, SPOCK1, SPPL2B, SPTB, SPTBN2, SPTLC1, SPTLC2, SRD5A1, SRD5A3, SREBF1, SREK1IP1, SRGAP1, SRGAP3, SRP54, SRPK1, SRPK2, SRSF10, SRSF2, SRSF3, SRSF5, SS18, SSB, SSBP2, SSH3, SSU72, ST3GAL1, ST6GAL1, ST6GALNAC3, ST6GALNAC4, ST8SIA2, STAC, STAM, STARD3, STARD8, STAT2, STAT5B, STAT6, STC2, STING1, STK10, STK11, STK16, STK25, STK33, STK4, STN1, STOM, STOX1, STOX2, STRAP, STX16, STX17, STXBP1, STXBP6, SUFU, SULF1, SULF2, SUMO2, SUPT5H, SUV39H2, SYMPK, SYNM, SYT11, SYVN1, SZRD1, SZT2, TAB1, TAF13, TAF15, TAF1A, TAF1C, TAF1D, TAF5, TAF6, TAF8, TAFAZZIN, TALDO1, TANGO2, TAOK1, TAOK3, TAPBP, TARBP1, TATDN3, TBC1D9B, TBX3, TCAP, TCEA2, TCEA3, TCIRG1, TCP11L2, TCTN3, TEAD1, TECPR2, TEDC1, TENT5A, TEP1, TET3, TEX22, TFE3, TFIP11, TGFB3, TGS1, THAP3, THAP5, THAP6, THAP9, THBS3, THEM4, THNSL1, THOC1, THOC5, THOC6, THPO, THSD1, THTPA, THUMPD1, TIA1, TIMELESS, TIMM17A, TIMMDC1, TIPE1, TIPE2, TIPIN, TK2, TKFC, TLE2, TLE6, TLL2, TLN2, TLNRD1, TM7SF2, TM7SF3, TMA7, TMBIM4, TMC6, TMC8, TMCC1, TMCO4, TMED4, TMED9, TMEM102, TMEM106B, TMEM106C, TMEM107, TMEM11, TMEM120A, TMEM128, TMEM129, TMEM140, TMEM141, TMEM143, TMEM158, TMEM161A, TMEM165, TMEM168, TMEM187, TMEM198, TMEM205, TMEM218, TMEM230, TMEM231, TMEM250, TMEM254, TMEM256, TMEM260, TMEM38A, TMEM42, TMEM44, TMEM53, TMEM59, TMEM60, TMEM62, TMEM65, TMEM69, TMEM70, TMEM81, TMEM86A, TMEM8B, TMEM94, TMOD1, TMT1A, TMTC1, TMTC3, TMTC4, TNC, TNFRSF10B, TNFRSF10C, TNFRSF8, TNIK, TNRC6A, TOGARAM1, TONSL, TOP3B, TOR1A, TOR2A, TOR4A, TPCN1, TPCN2, TPGS2, TPO, TPP1, TPP2, TPRA1, TPRN, TRA2B, TRABD, TRABD2A, TRADD, TRAF1, TRAF5, TRAPPC2, TRAPPC6B, TRDMT1, TREM1, TREML2, TRIAP1, TRIM14, TRIM21, TRIM22, TRIM37, TRIM43, TRIM43B, TRIM48, TRIM49, TRIM49B, TRIM49C, TRIM51, TRIM62, TRIM64B, TRIM65, TRIM66, TRIOBP, TRIP10, TRIP6, TRMT1L, TRMT2B, TRMT61B, TRNAU1AP, TRNT1, TRPM1, TRPM8, TRPT1, TRPV2, TSC22D3, TSEN54, TSPAN17, TSPAN4, TSSC4, TST, TTC21B, TTC38, TTC39A, TTC7A, TTC8, TTF2, TTK, TTLL1, TTLL7, TTPAL, TUBB2A, TUBB2B, TUBB4A, TUBB6, TUBGCP4, TUBGCP6, TWF1, TWF2, TXNDC12, TXNRD3, TYK2, TYW1, U2AF1, U2SURP, UACA, UBA1, UBE2V1, UBE2V2, UBE2Z, UBE3B, UBXN4, UCK1, UCP2, UFL1, UGDH, UGT2B17, ULBP1, ULK1, ULK3, UNC119B, UNC13A, UNC13C, UPF3A, UPP1, UPRT, UQCC1, UQCC2, UQCC4, USO1, USP11, USP13, USP15, USP20, USP25, USP28, USP39, USP45, USP47, USP51, USPL1, UST, UTP14A, UTP15, UTP18, UTP4, VANGL2, VARS1, VARS2, VBP1, VDAC2, VEGFB, VGF, VILL, VLDLR, VMP1, VPS11, VPS13B, VPS13C, VPS13D, VPS16, VPS37A, VPS37B, VPS41, VPS52, VPS9D1, VRK2, VRK3, VSIG10L, VTA1, VTI1A, VWDE, WASHC2C, WASHC5, WBP2, WDHD1, WDR11, WDR13, WDR19, WDR24, WDR25, WDR31, WDR55, WDR59, WDR6, WDR77, WFIKKN1, WHAMM, WIPI1, WNT8B, WRN, WT1, WTAP, XCR1, XPC, XPNPEP1, XPNPEP3, YAF2, YEATS2, YIPF1, YJU2, YME1L1, YPEL1, YRDC, YTHDF1, YWHAH, ZBED3, ZBTB25, ZBTB32, ZBTB38, ZBTB47, ZC3H11A, ZC3H12C, ZC3H6, ZC3H7A, ZCCHC10, ZCCHC14, ZCCHC17, ZCCHC24, ZCCHC7, ZCCHC9, ZDHHC14, ZDHHC2, ZDHHC24, ZDHHC4, ZDHHC6, ZDHHC8, ZFC3H1, ZFP62, ZFP69, ZFP90, ZFTRAF1, ZFYVE19, ZGPAT, ZHX3, ZIC5, ZMAT3, ZMPSTE24, ZNF135, ZNF138, ZNF177, ZNF181, ZNF185, ZNF189, ZNF202, ZNF212, ZNF215, ZNF233, ZNF25, ZNF253, ZNF260, ZNF263, ZNF275, ZNF276, ZNF281, ZNF285, ZNF296, ZNF300, ZNF32, ZNF320, ZNF345, ZNF347, ZNF354A, ZNF397, ZNF404, ZNF41, ZNF420, ZNF426, ZNF428, ZNF43, ZNF446, ZNF454, ZNF480, ZNF500, ZNF506, ZNF510, ZNF512B, ZNF514, ZNF516, ZNF558, ZNF559-ZNF177, ZNF583, ZNF605, ZNF606, ZNF619, ZNF623, ZNF627, ZNF641, ZNF654, ZNF672, ZNF680, ZNF681, ZNF691, ZNF70, ZNF704, ZNF708, ZNF718, ZNF721, ZNF723, ZNF729, ZNF736, ZNF747, ZNF790, ZNF814, ZNF85, ZNF875, ZNF880, ZNF883, ZNF93, ZNF98, ZNHIT6, ZRANB2, ZRANB3, ZSCAN4, ZSWIM1, ZSWIM4, ZSWIM8, ZSWIM9, ZW10, ZXDC, ZYG11A
